Source: Rummagene, which extracts columns of genes from supplementary tables. Genes are given as human symbols even where the study used another organism, and not in the table's order.

Genes (946): A4GALT, AARS2, ABCA12, ABCA13, ABCC10, ABCC8, ABCF1, ABHD11, ABHD16A, ABHD6, ACAD9, ACAN, ACBD3, ACOX2, ACTRT3, ACVR1, ACVR1C, ADAP1, ADCY2, ADCYAP1, ADCYAP1R1, ADGRB3, ADGRF1, ADGRF5, ADGRL3, AEN, AFG3L2, AGFG1, AIF1, AIFM3, AJAP1, AKAP7, ALDH1B1, ALDH7A1, ALDH8A1, ALKBH4, AMBN, AMOTL1, AMTN, AMZ1, ANGPT1, ANGPTL6, ANKRD12, ANKRD27, ANKRD44, ANKRD45, ANKRD66, ANKS1A, ANXA3, AP1M2, APBA3, APC, APCDD1, APOBEC4, APOM, ARHGAP18, ARHGAP28, ARHGEF5, ARL5A, ARL6, ARMC12, ASTN1, ATAT1, ATCAY, ATG4D, ATP13A1, ATP6V1G2, ATXN1, AUTS2, BACH1, BAG2, BAG6, BAK1, BARD1, BAZ1B, BCHE, BCL7B, BEND6, BICC1, BICRAL, BLNK, BLTP3A, BMP2K, BMP3, BNIP5, BOLL, BRAT1, BRINP2, BRPF3, BTAF1, BUD23, C2, C4A, CA5A, CACNA2D3, CACNB4, CACTIN, CADM2, CAP2, CAPN11, CAPN2, CARD11, CARM1, CASP2, CBLN1, CCDC116, CCDC148, CCDC150, CCDC172, CCDC180, CCDC30, CCL26, CCN4, CCNE1, CCR9, CD109, CDC37, CDC42BPA, CDC45, CDC5L, CDCA2, CDCP1, CDHR3, CDKN2D, CDR2, CEBPA, CEBPG, CELF5, CENPL, CENPM, CEP57, CEP76, CEP89, CETN1, CFAP299, CFAP92, CFB, CGAS, CHCHD3, CHMP1B, CHST12, CHST15, CIDEA, CILK1, CILP2, CLCA1, CLCA2, CLCN1, CLDN11, CLDN17, CLDN19, CLDN3, CLDN4, CLDN5, CLDN8, CLEC3B, CLIC1, CLIC5, CLRN2, CLTCL1, CLUL1, CNIH3, CNIH4, CNPY3, COL12A1, COL13A1, COL21A1, COL24A1, COL26A1, COL4A3, COL4A4, COL5A3, COLEC12, COLGALT2, COPG1, COQ10B, COQ8A, CPEB3, CPLANE1, CPO, CPS1, CPXM2, CRKL, CRYBB2, CRYBG3, CSNK2B, CSRP3, CTLA4, CUL7, CUTA, CUX1, CWC15, CXCR6, DAPK3, DAPL1, DARS2, DCAF16, DCBLD1, DCK, DCP2, DDAH2, DDX39B, DDX41, DDX43, DEF6, DEGS1, DET1, DGCR2, DLGAP1, DLK2, DMRTA2, DNAAF5, DNAH14, DNAJB9, DNAJC2, DNAJC30, DNASE1L3, DNER, DNM2, DNMT1, DNTT, DOCK5, DOHH, DOP1A, DPPA5, DPY19L1, DPY19L2, DPY19L3, DPYS, DRC5, DSCAM, DST, DUSP22, DXO, DYTN, E2F8, EDEM3, EEA1, EEF1A1, EEF2, EEF2K, EFCAB6, EFCC1, EFHC1, EFR3A, EHMT2, EIF3B, EIF3E, EIF3G, ELAVL4, ELMO1, ELOVL5, EMB, EMC2, EMILIN2, ENAH, ENAM, ENDOD1, ENO4, ENOSF1, ENPP4, ENPP5, EPB41L2, EPHA1, EPHA6, EPHB6, EPHX1, ERBB4, ERC2, ERG, ESS2, ETS2, ETV7, EXOC2, EXOC4, EXOSC7, EXT1, EYS, FAAP24, FAF1, FAM107A, FAM131B, FAM184B, FAM193B, FAM237A, FAM241B, FAM3D, FAM50B, FAM53B, FAM76B, FAM8A1, FANCE, FASTKD2, FASTKD3, FBXL7, FBXO28, FBXO31, FBXO9, FDX2, FGFBP3, FKBP5, FKBP6, FLNB, FMNL2, FOXE1, FOXJ3, FOXQ1, FRAS1, FTCDNL1, FYCO1, FYN, FZD9, FZR1, GABRR3, GALNT13, GAPT, GATAD2A, GBE1, GCM1, GDNF, GET4, GFRA1, GHRHR, GIPC3, GMPR, GNA11, GNA12, GNA15, GNAL, GNL1, GNMT, GNRH1, GOPC, GP9, GPANK1, GPATCH1, GPER1, GPR146, GPR160, GPR52, GRHL2, GRIFIN, GRIK1, GRK3, GRM4, GRM8, GRSF1, GSC2, GSPT1, GSTK1, GTF2H1, GTF3C3, GTPBP2, GUCA2A, GUCA2B, HAPLN3, HCN1, HDAC2, HDAC4, HDDC2, HECTD2, HECW2, HEY2, HHLA1, HIC2, HINT3, HIP1, HK1, HKDC1, HMCES, HMG20B, HMGA1, HPS5, HS2ST1, HS3ST2, HS3ST5, HSP90AB1, HSPA12A, HSPA13, HSPD1, HTD2, HTR1A, ICAM1, ICAM3, ICAM4, ICAM5, ICOS, IGFBPL1, IGSF22, IGSF6, ILF3, IMPA2, IP6K3, IQCE, IQSEC1, IRF4, IRS1, ISG20, ISY1, ITPR3, ITPRID1, JCHAIN, JPH3, KCNC1, KCNIP4, KCNJ15, KCNJ3, KCNMA1, KCNQ3, KCNQ5, KCTD16, KCTD6, KCTD9, KDM1B, KEAP1, KEL, KHDC3L, KHDRBS2, KIAA1143, KIF13A, KIF15, KIFC1, KLC4, KLF7, KLHDC3, KLHDC4, KLHL20, KLHL22, KRI1, L3MBTL3, L3MBTL4, LAMA1, LAMA2, LAP3, LARS2, LBR, LCOR, LCORL, LDB2, LDHA, LEMD2, LFNG, LHFPL5, LIMD1, LIN9, LIPI, LITAF, LPAR2, LPGAT1, LPIN2, LRMDA, LRP12, LRP1B, LRP3, LRRC30, LRRC31, LRRC34, LRRC73, LRRIQ4, LRWD1, LSM2, LST1, LTA, LTB, LY6G5B, LY6G5C, LY6G6C, LY6G6D, LY6G6F, LZTFL1, LZTR1, MAD1L1, MAGI2, MAIP1, MAML2, MAP1LC3B, MAPK1, MAPK13, MAPK14, MARCHF11, MARCKS, MARS2, MATK, MC4R, MCC, MCCD1, MDH1B, ME1, MEA1, MED28, MEP1A, METTL27, METTL4, METTL9, MFF, MFSD12, MICALL2, MISFA, MIXL1, MLN, MLXIPL, MOB1B, MPIG6B, MPPE1, MRGPRX2, MRM2, MRPL14, MRPL2, MRPL4, MRPL40, MRPL46, MRPL54, MRPS11, MRPS14, MRPS18A, MRPS18B, MRPS30, MSH5, MTCL1, MTMR2, MTO1, MTRR, MYC, MYL10, MYMX, MYNN, MYO18B, MYOD1, MYOM1, NAGA, NAMPT, NAPG, NCALD, NCAPG, NCBP1, NCLN, NCOA7, NCR3, NDC80, NDRG1, NDUFA13, NDUFA6, NDUFV2, NEB, NEK2, NELFE, NEU1, NEUROD6, NEUROG3, NFAM1, NFIC, NFKBIE, NFKBIL1, NHLRC1, NIBAN1, NIPBL, NKAIN2, NKX1-2, NOBOX, NPSR1, NRG3, NRIP1, NSUN5, NUDT1, NUDT19, NUDT3, NUDT4, NUP153, NUP155, NUS1, NVL, OAT, OC90, ODF2L, OPALIN, ORAI2, OTOA, OTOG, P3H1, PARD3B, PARP8, PARVB, PARVG, PBX4, PCP4, PDCD5, PDE10A, PDE1C, PDE4A, PDHB, PEPD, PEX6, PGAP1, PGM3, PHAX, PHC3, PHETA2, PHF1, PI4KA, PIAS4, PID1, PIEZO2, PIK3AP1, PIP5K1C, PKP4, PLA2G7, PLCL1, PLEKHF1, PLK2, PLPP4, PMPCB, PNLIPRP1, PNLIPRP3, PNO1, PNPLA1, PNPLA3, PNPLA5, POLDIP3, POLH, POLR1C, POLR3E, POM121C, PPARD, PPCS, PPIH, PPIL2, PPM1F, PPP1R10, PPP1R17, PPP1R3C, PPP2R5D, PPP4R1, PRELID3A, PRIM2, PRKAR1B, PRKCI, PRKG2, PRKRIP1, PRPH2, PRR16, PRR3, PRRC2A, PSEN2, PSMC2, PSMG2, PSMG4, PTCRA, PTK7, PTPN2, PTPN5, PTPRM, PXDC1, PXK, PYCR2, QDPR, QTRT1, RAB12, RAB23, RAB31, RAB3C, RAB43, RAB7A, RABGAP1L, RALBP1, RASGEF1B, RAVER1, RAX2, RBM11, RBM24, RC3H1, RCAN2, RD3, RDH8, REEP5, RELN, REV3L, RFTN2, RGL1, RHBDD1, RHPN2, RIMKLA, RIMS1, RIMS2, RIOX2, RNF180, RNF2, RNF217, ROBO1, ROBO2, ROCK1, ROS1, RPL10A, RPL7L1, RPP14, RPP21, RRP7A, RSL1D1, RSPH9, RSPO2, RUFY3, RUNX1, RUNX2, RWDD2A, S1PR2, S1PR4, S1PR5, SAAL1, SACM1L, SAMD12, SAMD3, SAMD7, SAMM50, SAMSN1, SAPCD1, SATB2, SCAF4, SCARF2, SCUBE3, SDE2, SDF2L1, SDR42E2, SEC62, SELENOF, SEPTIN3, SEPTIN5, SERGEF, SERHL2, SERPINC1, SERPIND1, SESN3, SEZ6L, SGK1, SH2B2, SH3GLB1, SHFL, SHISAL1, SHTN1, SKIC2, SKIL, SLC16A10, SLC17A5, SLC22A23, SLC25A1, SLC25A27, SLC26A5, SLC26A8, SLC29A1, SLC2A1, SLC2A12, SLC30A1, SLC35B2, SLC35F1, SLC44A2, SLC44A4, SLC4A4, SLC5A9, SLC60A2, SLC6A20, SLC7A10, SLC7A14, SLC7A5, SLC7A9, SMCHD1, SMDT1, SMIM29, SMLR1, SNAP29, SNN, SNRPC, SNX29, SNX8, SOD1, SOFU1, SPAG16, SPATA6, SPATS1, SPIRE1, SPMIP10, SPTY2D1, SRF, SRGN, SRP19, SRP9, SRPK1, ST3GAL1, STAM2, STK17B, STMND1, STX1A, SULT4A1, SUN1, SUPT3H, SUPV3L1, SWT1, SYNGAP1, SYPL1, TACR2, TAF11, TAFA1, TANC1, TBCC, TBL2, TBPL1, TBX20, TBXA2R, TCAF1, TCF20, TCF21, TCP11, TDRD12, TDRD6, TDRD7, TEAD3, TENM2, TFAM, TFAP2B, TFAP2D, TG, TGIF1, THAP5, THOC1, TIAM1, TJAP1, TJP3, TLE2, TLE5, TLE6, TLL2, TM4SF20, TM9SF3, TMED1, TMEM139, TMEM14A, TMEM151B, TMEM158, TMEM191C, TMEM200A, TMEM244, TMEM269, TMEM270, TMEM42, TMEM63A, TMEM63B, TMEM86A, TMOD1, TNF, TNFRSF17, TNFRSF21, TNKS2, TNN, TNXB, TOP3B, TP53BP2, TPD52L1, TPH1, TPMT, TRABD2B, TRAF3IP2, TRAF5, TRAM2, TRDN, TRERF1, TRIM50, TRIP12, TRMO, TRMT11, TRMT1L, TRPV5, TRPV6, TSEN15, TSG101, TSPAN15, TSSK2, TSSK6, TSTD2, TTYH3, TUBB6, TULP1, TWIST2, TWSG1, TXNDC11, TXNDC2, TYK2, TYMS, TYW5, UBE2D1, UBE2L3, UBE2N, UBE3D, UBR2, UEVLD, UFD1, UNCX, UPP2, URI1, USH1C, USP14, UTP3, VAPA, VARS1, VEGFA, VPS26A, VPS37D, VWA7, VWC2L, WBP2NL, WDR11, WDR26, WDR70, WDR88, WHR1, WNT5A, XCR1, XPA, XPO5, YBX1, YDJC, YES1, YIPF2, YIPF3, YIPF5, YJEFN3, YPEL1, ZBTB12, ZBTB37, ZBTB7A, ZBTB9, ZC3H7A, ZCCHC14, ZDHHC13, ZDHHC3, ZFAND2A, ZFR2, ZGLP1, ZMYND12, ZNF280B, ZNF423, ZNF451, ZNF502, ZNF518A, ZNF536, ZNF691, ZNF74, ZNF76, ZNHIT6, ZYX
Column: DataSheet1.XLSX-S1c_Immune_Response_Demi-Unnamed_16; DataSheet2.XLSX-S2a_Immune_Response-Demi_color_type

Genes (787): A4GALT, AAK1, AASS, ABCC1, ABCC6, ABHD16A, ABHD6, ABL2, ABRACL, ABRAXAS2, ACADSB, ACAT2, ACBD6, ACO2, ACOX2, ACP5, ACTR3B, ADAMTS1, ADAMTS16, ADAMTS5, ADAMTS9, ADGRB1, ADK, ADRA1B, AFM, AGFG1, AGK, AGPAT1, AHCYL2, AIF1, AK9, AKAP8, AKAP8L, AKT3, ALB, ALDH9A1, ALPK2, ALS2, ANGEL1, ANGPT1, ANGPTL8, ANKH, ANKRD17, ANKRD44, ANLN, ANO3, ANTXR1, ANXA4, AOAH, AOX1, AP1M1, AP3M1, APBB2, APC, APLF, APOM, ARC, ARFGAP3, ARG1, ARHGAP25, ARMC12, ARMC6, ASB15, ASPHD2, ASPRV1, ASZ1, ATE1, ATF6B, ATP6V1B2, ATP6V1F, ATXN7, AXDND1, B3GNT2, BAG3, BAG6, BAHCC1, BBOX1, BCHE, BDNF, BEND4, BFAR, BIN3, BMERB1, BMP1, BMP10, BMPR2, BRAT1, BRD4, BTNL9, BUB3, C1D, C2, C4A, C6, C7, CACNA2D3, CADPS2, CALU, CAMK2G, CAMK2N1, CAMK4, CAPZA2, CARD14, CARD6, CARF, CASP14, CASP3, CAT, CCAR2, CCDC134, CCDC136, CCDC159, CCDC179, CCDC40, CCDC68, CCN2, CCNJL, CCT4, CCT8L2, CD44, CDA, CDC40, CDCA8, CDH18, CDK15, CDK19, CENPM, CEP20, CEP350, CEP83, CFB, CFTR, CHCHD1, CHN2, CHRM2, CHRNA9, CHST1, CHST12, CHTF8, CIB3, CITED2, CLEC5A, CLIC1, CNIH3, CNN1, CNOT6, CNRIP1, CNTNAP4, COG8, COL4A3, COL4A4, COMMD1, COMMD9, COPE, COQ10B, CPLANE1, CPVL, CPXM2, CRADD, CREB5, CRY2, CRYBA4, CRYBB1, CRYZL1, CSDC2, CSMD1, CSNK2B, CTBP2, CTNND2, CXCL6, CXCL8, CYYR1, DCP2, DDAH2, DDO, DDOST, DDX49, DENND10, DENND11, DERPC, DESI1, DGKI, DLC1, DMTN, DNAAF10, DNAH14, DNAH5, DNAJC28, DNALI1, DNASE1L3, DOCK6, DOK2, DONSON, DPP6, DRC8, DXO, DYNC1H1, ECSIT, EEF1AKMT2, EEPD1, EFCAB11, EGFL8, EHBP1, EHF, EHMT2, EIF3A, EIF3B, EIF4A3, ELAVL3, ELF5, ELOF1, ENAH, ENDOV, ENPP1, ENPP3, ENPP6, ENTREP2, EPGN, EPHA10, EPHX3, EPOR, EPS15L1, ERCC4, EREG, ERG, ESRRB, ETAA1, ETS2, FAABTP, FABP6, FAM107A, FAM117B, FAM135B, FAM161A, FAM170A, FAM20B, FAM32A, FAM43B, FAM53B, FAM78B, FANCE, FANCF, FBXL7, FBXO48, FEZF1, FGF17, FGFR2, FHIP2B, FIBIN, FIG4, FKBP5, FKBPL, FLNB, FLNC, FLT4, FNDC1, FOXN3, FRMPD2, FYB2, FZD7, G0S2, GAA, GARIN1A, GARIN1B, GART, GAS2, GDF10, GDF2, GFPT1, GFPT2, GFRA2, GKN1, GKN2, GMCL1, GNL2, GOLPH3, GORAB, GPANK1, GPATCH2L, GPR26, GPR37, GPR6, GPSM3, GRIFIN, GRIK2, GRIP1, GRK5, GRXCR1, HACE1, HACL2, HAS3, HECA, HELB, HHAT, HILPDA, HMGA2, HMX2, HMX3, HOMER3, HPS1, HPS4, HPSE2, HR, HRURF, HSD11B1, HSD17B4, HSH2D, HSP90AA1, HSPD1, HTD2, ICA1L, ICE1, IFNAR1, IFNAR2, IFNGR2, IGF1R, IKZF2, IKZF5, IL10RB, IL12B, IMPDH1, ING2, INPP5B, INPP5F, IQCE, IQUB, IRAK3, IRF2, IRF5, IRF6, IRS1, IRX1, ITSN1, JRK, KANK2, KCNAB1, KCNJ15, KCNK13, KCNMA1, KCTD18, KCTD6, KIAA2012, KIF17, KIF18A, KIF26B, KIFAP3, KLF2, KMT2C, LAMA4, LAMB3, LARGE2, LBR, LDLR, LDLRAD3, LEKR1, LFNG, LGI3, LGR4, LGR5, LHFPL5, LHX4, LIMCH1, LIN28B, LIN7C, LLPH, LMOD2, LOXL4, LPL, LRATD2, LRRC52, LRRC74A, LSM2, LTC4S, LUZP2, LY6D, LY6G5B, LY6G5C, LY6G6C, LY6G6D, LY6G6F, LYPD8, LYPLAL1, LZTS1, MAD1L1, MALT1, MAML1, MANEA, MANEAL, MAP2, MAPK13, MAPK14, MAPK8IP1, MAPK9, MARCHF11, MARF1, MAS1, MATCAP2, MCC, MEAF6, MED23, MEI1, MEIS1, METTL15, METTL24, MFF, MGAM, MGAT1, MGAT4B, MGST3, MICAL1, MME, MOK, MOXD1, MPIG6B, MPP4, MRM2, MROH2B, MRPL18, MRTFB, MSH5, MTF1, MTHFD2L, MTMR12, MUC15, MUL1, MXD1, MYH11, MYO18B, MYOM2, MYOZ1, N4BP2, NAGA, NANOS1, NBEAL1, NDE1, NDST2, NDUFA5, NDUFA6, NEDD4L, NELFE, NEU1, NFAM1, NFAT5, NFU1, NIP7, NIPBL, NKX1-2, NOP58, NOTCH3, NOTCH4, NPHS2, NPM2, NPR3, NPTX1, NQO1, NRG1, NSUN7, NTAN1, NTMT2, NUDT1, NUDT18, NUP155, OAT, ODAD3, OLIG1, OPN1SW, OTUD3, OTULIN, OTULINL, OTX1, PACRG, PACSIN2, PAPOLG, PARN, PBX2, PCBP1, PDE4B, PDHB, PDHX, PDLIM2, PDXDC1, PDZD2, PEX13, PEX16, PGAP1, PGBD2, PGLYRP2, PGPEP1L, PHETA2, PHF21A, PHF5A, PHOX2B, PIGN, PINK1, PIWIL2, PLA2G2C, PLA2G2D, PLA2G2F, PLA2G5, PLAU, PLCH1, PLCL1, PLCXD3, PLEK, PLPP3, PLPPR2, PLXNA4, PLXNC1, PMM1, PNLDC1, POFUT4, POLDIP3, POLR3D, POLR3H, POPDC1, POPDC3, POT1, PPIL6, PPP2R5C, PPP3CC, PPT2, PRDM11, PRDX3, PRICKLE2, PRIMPOL, PRKAA1, PRKAA2, PRKCSH, PRKN, PROKR1, PRR16, PRR5L, PRRC2A, PRRT1, PRSS37, PSMD6, PSTK, PTGER4, PTN, PTPRZ1, PUS10, PWWP2A, PXK, PYROXD2, QSOX1, R3HCC1L, RAB21, RAB27B, RAB3D, RAB8A, RACK1, RAG1, RAG2, RASAL3, RASGEF1C, RASSF6, RBM47, RBP3, REEP4, REEP5, REL, RELCH, REPS1, RETREG1, RFC3, RFPL4B, RFTN2, RGL3, RGS10, RHBDD1, RHOH, RNF130, RNF133, RNF148, RNF152, RNF186, RNF213, RPL10A, RPL37, RPP14, RPTOR, RRN3, RRP7A, RSPO1, RWDD4, RXRG, SANBR, SAPCD1, SCGB3A1, SCYL3, SDCCAG8, SEC24C, SEPTIN3, SEPTIN7, SERHL2, SERTAD4, SEZ6L, SFTPC, SFXN4, SGCD, SGCZ, SGIP1, SGO2, SGSH, SH3BP5L, SHISA8, SKIC2, SLC13A1, SLC17A6, SLC18A1, SLC18B1, SLC1A6, SLC22A16, SLC25A46, SLC26A11, SLC26A8, SLC30A9, SLC35C1, SLC39A14, SLC44A4, SLC5A12, SLURP2, SMARCA4, SMDT1, SMO, SMPD2, SMYD3, SNIP1, SNRNP27, SNTB2, SNU13, SNX14, SNX8, SOAT1, SOD2, SON, SORBS3, SORCS1, SPAG16, SPAM1, SPATS2L, SPC24, SPMIP1, SQSTM1, SREBF2, SRP19, SRPK1, SRRD, SSBP1, SSR3, ST7, STARD13, STARD4, STOX2, STRIP2, STRIT1, SUB1, SUGP2, SUMO1, SWSAP1, SYDE1, SYNM, SYNPO2L, SYT13, SYT14, TAAR1, TAAR9, TANGO6, TAS2R16, TAS2R3, TAS2R38, TAS2R4, TAS2R5, TBC1D15, TBC1D16, TBC1D9B, TBL1XR1, TCF20, TCF4, TCP1, TDP1, TDRD5, TEAD3, TECPR2, TEF, TEKTL1, TENM3, TERF2, TFIP11, THAP2, THEM6, THOC7, TIA1, TIAL1, TIAM1, TJP1, TM4SF20, TMBIM4, TMCO1, TMCO4, TMED6, TMEM17, TMEM205, TMEM229A, TMEM232, TMEM33, TMEM50B, TNFRSF11A, TNFRSF13C, TNPO3, TNXB, TOB2, TOR1AIP1, TOR3A, TPH2, TPM4, TPST2, TRAF3IP3, TRAF6, TRAPPC11, TRIL, TRIM41, TRIM52, TRIM7, TRIO, TSNARE1, TSPAN16, TSPAN33, TTC1, TTC33, TTLL1, TTYH3, TULP1, TXLNB, TXNL1, UBLCP1, UBXN10, UCHL1, UCK2, UNC80, USP34, USP54, UTP25, UTP4, VARS1, VASH1, VCL, VNN1, VPS4A, VWA5B1, VWA7, WASF1, WASL, WBP2NL, WDR12, WDR20, WDR36, WDR7, WDR70, WEE2, WHR1, WIZ, WNT2, XPO1, XPO7, XRCC2, XRCC6, XYLT1, YRDC, ZBTB12, ZBTB18, ZBTB24, ZC3H12A, ZC3H7B, ZCCHC2, ZFC3H1, ZFP62, ZFPM2, ZFR, ZNF488, ZNF622, ZNF653, ZNF672, ZNF692, ZNF839, ZRANB1, ZSWIM8
Column: DataSheet1.XLSX-S1d_Immune_Response_Mahogany-Unnamed_16; DataSheet2.XLSX-S2a_Immune_Response-Mahogany_color_type

Genes (602): AADACL3, AADACL4, ABCA3, ABCG1, ABHD13, ABL1, ACADS, ACCS, ACCSL, ACHE, ACOT11, ADGRL2, AGFG1, AGO2, AHDC1, AHI1, AK5, AKIRIN1, ALDH8A1, ALK, ALKBH3, ALX4, AMDHD2, ANTXR2, AP1S1, AQP1, AREG, ARFGEF3, ARHGAP19, ARMC1, ASB1, ASS1, ATIC, ATMIN, ATP2B1, ATP4A, ATP5IF1, ATP6V0C, ATP6V1B2, AUTS2, BACE2, BACH2, BANK1, BCL10, BCL11B, BCO1, BECN2, BICDL1, BICDL2, BICRAL, BIVM, BMPR1B, BSND, BTC, C2CD2, C5, CABP1, CAVIN2, CCDC85C, CCER1, CCN1, CCNF, CCNK, CD22, CD82, CDC42, CDC42EP4, CDH13, CDH19, CDKL2, CDYL2, CEBPZ, CEBPZOS, CENPN, CFAP107, CFAP299, CHD2, CHML, CHRAC1, CIMAP2, CIT, CLCN6, CLDN15, CLDN6, CLDN9, CLIP4, CMC2, CMPK2, CNPY3, CNR2, CNTF, CNTNAP2, CNTRL, COG1, COL24A1, COL26A1, COL4A1, COL4A2, COL4A3, COL4A4, COMMD6, COQ5, CPSF4L, CRB2, CRHR2, CRISP1, CSF3R, CTBS, CUL7, CUX1, CWH43, CYGB, DAPP1, DCBLD1, DCDC1, DCN, DCUN1D4, DDAH1, DDIT4L, DEFB113, DEFB114, DENND1A, DENND3, DHCR24, DHRS3, DISP3, DMKN, DNAI3, DNAI4, DNAJB14, DNAJB4, DNAJB6, DNAJC24, DNAJC8, DOCK4, DRAXIN, DRC8, DUSP26, DYNC1H1, DYNLL1, DYNLRB2, DYNLT1, DYNLT5, EAF2, ELOA, ELOB, ELP4, EMCN, EML1, EPGN, EPHA8, EPYC, ERCC5, EREG, ERFE, ESPNL, ESRRG, EXO1, EXOSC1, EXOSC2, EXT2, EYA3, EZR, FAM111B, FAM151A, FAM174B, FAM76A, FBXO2, FBXO40, FBXO44, FFAR1, FFAR3, FGF5, FGR, FH, FIS1, FLYWCH1, FLYWCH2, FN1, FNBP1, FNDC1, FRAT1, FRAT2, FRYL, FSHB, FUBP1, FUBP3, FUCA1, FXYD1, FXYD3, FXYD5, FXYD7, G3BP2, GALE, GAN, GAPDHS, GARS1, GATC, GC, GCN1, GCSH, GGCT, GGTA1, GHRHR, GIPC2, GJA9, GK2, GLYATL2, GNMT, GOLGB1, GOPC, GPR107, GPR20, GPR21, GRAMD1A, GRHL3, GRIK3, GSN, HAS2, HAUS5, HBS1L, HCFC1R1, HCLS1, HDAC2, HES6, HHIPL1, HLX, HMCN2, HMGCL, HNF1A, HPN, HS3ST5, HSD17B12, HSD17B2, HSP90AA1, HSPG2, HYCC1, IFI6, IFNGR1, IFNLR1, IFRD1, IFT22, IFT54, IGFBP2, IGFBP5, IL12RB2, IL20RA, IL22RA1, IL22RA2, IL23R, IL32, IL6, IMMP1L, IMMP2L, INSL5, IQCB1, IRS1, IRS2, IYD, JMJD6, KCNA4, KCNK1, KCTD5, KERA, KHDRBS2, KHDRBS3, KIAA2013, KIF26B, KLC4, KLHDC3, KLHL30, KLHL7, KMO, KREMEN2, LAMTOR3, LCOR, LDLRAD2, LGI4, LIG4, LMBR1, LMO7, LPAR3, LPL, LPXN, LRRC38, LRRC4C, LRRC66, LRRFIP1, LSR, LTBP1, LUM, LYPLA2, LZTS1, MAD2L2, MAG, MAK16, MAP10, MAP1LC3C, MAP3K21, MAP3K5, MAP3K7, MARCHF4, MARCKS, MARK1, MCOLN2, MCOLN3, MEA1, MED18, METTL23, MFF, MFN2, MFSD11, MGAT5B, MIER1, MIGA1, MINDY4, MLEC, MMADHC, MMP25, MMS19, MNX1, MOGAT3, MOK, MPPED2, MREG, MROH7, MRPL2, MRPL37, MSI1, MTARC1, MTARC2, MTFR1, MTHFD1L, MTHFD2L, MTHFR, MXRA7, MYB, MYL10, MYO1B, MYOM3, NAA11, NABP1, NALF1, NAT16, NCS1, NDUFAF7, NDUFS5, NEXN, NIPAL3, NKAIN2, NOD1, NOM1, NPPA, NPPB, NTN3, NUP42, NUS1, OASL, OCIAD1, OCIAD2, ODAPH, OLIG3, OPN3, PAQR4, PARS2, PAX6, PCARE, PCNX2, PDE4B, PDE7A, PDE7B, PDHA2, PDPK1, PDPN, PER2, PEX6, PEX7, PGAM1, PGK2, PHACTR4, PIGK, PIK3AP1, PITHD1, PKD1L2, PKMYT1, PLA2G1B, PLCG2, PLD5, PLEKHG1, PLOD1, PLOD3, PNRC2, POFUT3, POLQ, POP5, POPDC1, POPDC3, PPEF2, PPIF, PPP1R8, PPP2R5C, PPP2R5D, PPP3CA, PRCD, PRDM12, PRDM15, PRDM2, PRDM8, PRKAB1, PRKD3, PRPH2, PRSS27, PTAFR, PTCRA, PTGR3, PTK2, PTK7, PTP4A3, PTPRN2, PXN, QPCT, RAB14, RAB20, RAB35, RABGAP1, RAMP1, RAPGEF5, RBM44, RCAN3, RCHY1, RGS7, RHBDD1, RHBDF2, RHBDL2, RIPK4, RNF10, RNF122, RNF144A, RNF32, ROS1, RPA2, RPL37A, RPL7L1, RPLP0, RRAGC, RRP12, RSAD2, RSPH3, RUNX1T1, SAMD5, SASH1, SBSN, SCLY, SCN1B, SDK2, SDR42E1, SEC14L1, SEMA5A, SEPTIN9, SERBP1, SERPINE1, SESN2, SETD3, SGCB, SGIP1, SH3BP4, SIPA1L2, SIRT4, SLC10A2, SLC12A9, SLC15A2, SLC18A1, SLC18B1, SLC26A7, SLC35D1, SLC35D3, SLC39A11, SLC45A4, SLC4A4, SLCO3A1, SLIT1, SMARCAL1, SMPDL3B, SMYD3, SORCS1, SPAG16, SPATA18, SPPL3, SRF, SRRM2, SRRT, SRSF10, SRSF2, SRSF9, SSBP3, SSTR2, ST6GALNAC1, ST6GALNAC2, ST6GALNAC3, ST6GALNAC5, ST8SIA2, STOM, STPG1, STPG2, STX12, STXBP5, SULT6B1, SYDE2, SYTL3, TAAR1, TAAR9, TBC1D24, TBC1D4, TBCC, TECPR2, TEDC2, TENM2, TES, TFAP2B, TFAP2D, TFEC, TFF1, TFF2, TFF3, THAP6, THEMIS2, THOC6, TM4SF20, TMEFF2, TMEM147, TMEM181, TMEM61, TMPRSS3, TNFAIP3, TNFRSF12A, TNFRSF1B, TNFRSF8, TNFSF13B, TNP1, TNS1, TOGARAM2, TOMM7, TRAPPC9, TRDN, TRERF1, TRIAP1, TRIM56, TRIP6, TRMT61B, TSHZ1, TTC22, TTC27, TTC4, TTI2, TTLL11, UBASH3A, UBE2F, UBE3C, UBR2, UBTD1, UCHL3, UFSP1, UMODL1, UNC119B, UNC5C, UNC5D, USF2, USH2A, USO1, USP24, USP33, VCF1, VGF, VGLL2, VNN1, VPS13D, WDR20, WDR43, WDR64, WNT4, XKR8, ZBTB21, ZBTB40, ZCCHC24, ZDHHC16, ZFAT, ZFP91, ZG16B, ZMIZ1, ZNF200, ZNF205, ZNF213, ZNF277, ZNF30, ZNF599, ZNF792, ZNF839, ZNHIT1, ZNHIT6, ZNRF2, ZSCAN10, ZZZ3
Column: DataSheet1.XLSX-S1e_Immune_Response_Pastel-Unnamed_16; DataSheet2.XLSX-S2a_Immune_Response-Pastel_color_type

Paper: PMC11272623 (part 2 of 2)
